Gene lists read by software from the paper's tables and supplementary files (Rummagene). Names were converted to human gene symbols, whatever the organism studied; row order is not kept.

Genes (8): G6PC1 SERPINA1 CYP2D6 CYP2C9 CYP1A2 ALB CYP3A4 HNF4A
Column: DataSheet1.docx-1-Gene
Caption: Click here for additional data file

Paper: PMC9260023
